Paper: PMC3268597
Source: Rummagene, which extracts columns of genes from supplementary tables. Genes are given as human symbols even where the study used another organism, and not in the table's order.

Column: fgene-02-00044.pdf-7-Symbol
Genes (13): CNN3, COPS8, IWS1, KIF1A, MTERF4, NGEF, PASK, PCNP, RAMP1, STK25, TMED5, TRMT10C, UGT1A1

Column: fgene-02-00044.pdf-8-Symbol
Genes (18): CKAP4, CRTC1, GNAS, HADHB, HOXA10, MRPL32, NEU4, PEG3, PLXNA1, RPS21, SEC24D, SLC24A2, SMAP1, TDG, TXNRD1, UBAC2, ZIM2, ZMYND11

Column: fgene-02-00044.nxml--Symbol
Caption: Table **2**  Bovine orthologs of imprinted mammalian genes in human and mouse inside the regions harboring POE–QTLRG9MTD1PCNPIWS1CNN3TMED5NGEFUGT1A1COPS8RAMP1KIF1AMTERFD2PASKSTK25NEU4PLXNA1HOXA10MRPL32TDGTXNRD1CKAP4SEC24DCRTC1SLC24A2SMAP1HADHBUBAC2ZMYND11RPS21GNASZIM2PEG3APEG3
Genes (31): CKAP4, CNN3, COPS8, CRTC1, GNAS, HADHB, HOXA10, IWS1, KIF1A, MRPL32, MTERF4, NEU4, NGEF, PASK, PCNP, PEG3, PLXNA1, RAMP1, RPS21, SEC24D, SLC24A2, SMAP1, STK25, TDG, TMED5, TRMT10C, TXNRD1, UBAC2, UGT1A1, ZIM2, ZMYND11
